Paper: PMC1868918
Source: Rummagene, which extracts columns of genes from supplementary tables. Genes are given as human symbols even where the study used another organism, and not in the table's order.

Column: bcr1667.nxml--Symbol
Caption: data from 69 ERα-positive breast tumors from patients belonging to a previously described cohort [**3**]  Association with estrogen receptor beta expression in 69 breast tumorsCDC2DNA2LCDC6CKS2TOP2ARAMPFLJ12484RFC3RFC2GAS2INCENPGMNNCDC14BbPRO0245b
Genes (9): CDC6 CKS2 RFC3 DNA2 TOP2A INCENP RFC2 GAS2 GMNN
